Paper: PMC5131637
Source: Rummagene, which extracts columns of genes from supplementary tables. Genes are given as human symbols even where the study used another organism, and not in the table's order.

Column: v1.xml-Table_1-Unnamed_0
Genes (63): MAP2, KMT2C, SCN3B, PHIP, SRSF6, PRKD1, RUNX1T1, LRP2, TP53, FBXW7, UQCRC2, SLC29A1, CHL1, ADAM29, SMAD4, APC, GUCY1A2, CD109, P2RY14, ADAMTSL3, KCNQ5, TBX22, EDRF1, ZNF442, EYA4, GNAS, P2RX7, PKNOX1, LGR6, PTPRU, KRAS, ACTL9, EVL, ADAMTS18, SMAD2, PTPRD, ADAMTS15, ABCA1, GALNS, MKRN3, H1-5, EPHA3, CD248, ACSL5, NF1, NPAP1, SYNE1, CSMD3, UNC79, CNTN4, UHRF2, HAPLN1, PKHD1, EPHB6, OBSCN, TGFBR2, TCF7L2, LMO7, SMAD3, RET, TTLL3, MMP2, ERCC6

Column: v1.xml-Table_2-Unnamed_0
Genes (40): BRCA2, HIC1, EGR2, LAMA3, CTDP1, RAF1, TPD52L2, PRPF6, AURKA, DCC, E2F5, PTPN1, LLGL1, RFC2, NCOA3, RB1, CSE1L, THRB, TNFRSF6B, ANOS1, MAP2K5, PCNT, TOP1, MET, TOP3A, STS, LRRC32, DMBT1, MYBL2, BCL2, ATM, EXT1, FLII, CYP24A1, LPL, CLIP2, MYC, INS, ZNF217, SP6
